Source: Rummagene, which extracts columns of genes from supplementary tables. Genes are given as human symbols even where the study used another organism, and not in the table's order.

Genes (30): ACTG2, ACTN4, BCL2L1, CEBPB, CLIC2, CTDSPL, CTSK, CXCL14, FGFR1, G0S2, GPX3, HIC1, HSP90B1, HSPB1, HSPG2, IGFBP4, LMF2, MMP9, OST4, PHLDA2, PPDPF, PRRX1, RPLP1, RPS15, RPS29, SGF29, THY1, TLN1, TUBB, WDR24
Column: oncotarget-08-57302-s003.xlsx-FL1_vs_virus-gene
Caption: We observed between 4 and 30 genes differentially expressed in each condition (Figure 5, **Supplementary Table 2**)

Genes (24): BRD2, CD99, CTDSPL2, CXCL14, DAG1, ELL, FSCN1, HIC1, HSPB1, HSPG2, IGFBP4, LRP1, MMP9, OST4, PHLDA2, RPLP1, RPS29, SLC9A1, SP1, THY1, TIMP2, TLN1, TNS1, TUBB
Column: oncotarget-08-57302-s003.xlsx-FL2_vs_virus-gene
Caption: We observed between 4 and 30 genes differentially expressed in each condition (Figure 5, **Supplementary Table 2**)

Genes (9): APOA1, CD99, CTDSPL2, G0S2, LRP1, MMP9, THY1, TMSB4X, TUBB
Column: oncotarget-08-57302-s003.xlsx-TR2_vs_virus-gene
Caption: We observed between 4 and 30 genes differentially expressed in each condition (Figure 5, **Supplementary Table 2**)

Paper: PMC5593642
